Paper: PMC11936919 (part 4 of 4)
Gene lists read by software from the paper's tables and supplementary files (Rummagene). Names were converted to human gene symbols, whatever the organism studied; row order is not kept.

Column: Table3.xlsx-Mac-gene
Genes (2269): SLC2A6, CTDNEP1, MYO1E, SLC30A4-AS1, HRH2, MPLKIP, RPL8, ZFAND6, FSCN1, PFDN2, IFRD1, RPL4, PTMS, STMP1, ST3GAL5, MACF1, ATP6V0C, IER2, HDLBP, CALM3, NAP1L1, ACTN1, PPP1R18, TYMP, HNRNPK, SULT1C2, HMGA1, BRI3, TMA7, CAMLG, CD274, CHI3L1, AKAP13, PET100, PTP4A1, DDT, HCST, TMEM248, HMGN1, ATXN2, OST4, LDLR, WHR1, ATP6V1A, AHR, ENPP2, EP300, CLTC, UGCG, NABP1, TAP1, GPR34, HM13, LRRC59, HMGB2, RGS12, CDC42EP1, PABPC1, PDCD6, CRTAP, ANTXR2, BANF1, PDE4DIP, DCPS, GNPTAB, ANXA6, CAPN1, CD63, SLAMF7, ZNF800, SLC12A7, USF2, CDKN1B, MCRIP1, DCAF12, RNPEPL1, APBB3, GLUD1, MICOS10, BNIP2, PLB1, TUBGCP2, SAMD9L, RPS2, NUB1, RPL35A, RPL23, NDUFAF2, HACD4, GIMAP4, ENY2, SOAT1, HTATIP2, ZYX, ACTB, IL15RA, RAN, CYB5A, CSK, TMSB4X, SNX6, FTL, USP18, PSIP1, MS4A6A, HLA-G, CD40, TOMM22, NXF1, CXXC5, ZBTB4, PPP1CB, LGALS2, UQCRHL, P4HB, VPS29, IDH2, HNRNPA3, PTMA, REV3L, STARD3NL, MPEG1, KCNMA1, TMEM59, FCER1G, PLPP3, CBX4, RPS19, NAAA, KMT5B, MDH2, UBA5, PTGR1, TRAPPC6A, GTF2A2, TMEM14C, LY6E, BCAS2, HPRT1, TNS3, BTG1, CDC42, RNF144B, NAIP, GAL3ST4, METTL26, SKIC8, DBNL, TTC3, UPF2, SERINC1, HNRNPUL1, EI24, MGMT, IFI35, SMCO4, ICMT, RRAGD, PARP14, UBB, DYM, DNAJA4, PTPRE, YIF1B, ACTG1, CFB, PHF1, RBBP6, UBE2B, STRAP, CD4, GSDME, RPL22L1, TECR, XBP1, NDUFA1, H3-3A, UTRN, TUBA1C, LY86, MMD, ZNF207, HLA-DQA1, EEF1D, APPL1, TRIM47, ATOX1, PSTPIP1, B2M, DNAJC5B, TDG, SDC3, S100A4, TCF12, PDLIM2, PFN2, COX8A, FNBP1, ENOPH1, TMEM134, NCK1, EIF3A, ATP6AP2, TNFRSF1B, PTGER4, PLEKHG2, PLPBP, TREM1, BET1, LGALS9, FIS1, PML, NFIL3, CHMP1B, SNRPB2, NAMPT, NME2, PRELID3B, C12orf57, DOCK8, QKI, RAB14, STAG2, TAGLN2, FGFR1OP2, RPS23, TOR1AIP1, AFTPH, CMPK2, UBL5, SDF2L1, RPS7, ABHD2, CRELD2, LUC7L3, VSIR, KMT2C, RIPK2, CSRNP1, FCHO2, DR1, C11orf58, IDS, CLINT1, GBA1, INTS10, IDH1, VPS36, USP7, MRPS16, CYTH4, PDCD10, HSD17B10, S100A12, MCL1, PLA2G7, EEA1, RPS5, SERPINH1, GRPEL1, TRMT112, EIF3H, ARF5, ST14, IGSF6, SSR3, CD93, VASH1, S100A11, MRPS33, GIMAP7, IKBIP, IFITM10, DERL2, FBXO6, RANBP1, ANXA2, APOBEC3A, KLF4, LEPROTL1, TCEA1, UBE2Z, ARGLU1, LAPTM5, TXN, S100A9, ZNF467, BAX, SSNA1, RPSA, HSPA1A, PCMT1, RNF141, NDUFB9, POLR2L, EIF4E2, PAPSS2, APOL4, PPIG, PLXNB2, HLA-DOA, ETV6, SESN1, DDX18, PARK7, IQCN, DNAJB1, IL2RG, SEC61B, USP3, ILF2, RPS6KA4, NCOR1, CD53, JOSD1, CLN8, PSMD4, STAT2, UBE2D4, TIMP2, OTULINL, KDELR1, ADPGK, HSPE1, SLC2A5, CHCHD7, CAMTA1, DNPH1, PTPN11, PLD3, RBPJ, ZNF33A, HBEGF, SLC16A3, CCRL2, TCIRG1, LDHB, PGD, ELOVL5, DECR1, ABCA1, CD164, PSMC4, FLI1, ITPRID2, C1orf54, TNFRSF11A, UBD, SDC4, TAOK3, EPC1, HSD17B14, CXCL8, BHLHE40, STX16, RPS29, CNIH4, MYO1F, SLIRP, RPS9, PDIA3, MTSS1, ATF7IP, ESD, TRMT1, CUL9, SLC35E3, ADM, LGALS3BP, MRPL20, RNF114, LYPLA1, PIGT, SDCBP, ANO6, B3GNT5, TREM2, TACC1, ADA2, CCL5, BAZ1B, MTX1, FUS, TRIM44, PSEN1, TM9SF4, MAPRE2, QRICH1, MYO5A, FAM162A, RPL23A, ERAP2, CR1, YWHAE, EML4, CHCHD6, ID2, SOWAHD, RPL7A, KRT18, SECISBP2, FDCSP, NDUFS2, CHP1, CDKN2A, WTAP, HMOX2, NIT2, MRPS31, TMEM147, ANXA7, SEC22B, TSSC4, ZFP36L1, CD58, YPEL5, NDRG1, SIGLEC9, SLC71A1, MTHFD2, ATP6V1E1, H1-0, PYCARD, NISCH, MOB3B, HSPA4, KLF3, MRPL11, TNFSF13, CDC42SE1, SEC11A, COTL1, RPL36, CD68, MERTK, LSM1, SNX8, TMEM50A, CTNNBL1, GALK1, TPP1, TSC22D1, SELENOM, MIMS1, CD300A, IGF1, PSMA4, CXCL10, MOB3A, GPR137B, AGPAT2, GTF2F1, IL17RA, ERG28, VMA21, SLC15A3, ADPRS, ELF1, RIOK3, FUCA1, ELAVL1, WDR41, CST3, MINK1, SNX9, HNRNPA1, DPAGT1, LILRB3, SYNGR2, TXN2, NDUFA10, IKZF1, GGA2, DYRK4, TNFRSF14, LMBRD1, RANBP3, ID3, ZDHHC3, CYBB, SLC43A3, FERMT3, IFI27, IGFBP4, MSR1, RPS6KA2, APH1B, ATG3, IER3IP1, COXFA4L3, PPP4R2, SORBS3, CHMP5, IGF2R, AKR1B1, VTI1B, SELENOT, SATB1, OAZ1, RALGDS, CFL1, TNFRSF1A, TDP2, EMILIN2, PRELID1, NAGA, CAPZB, PSMC2, LILRB4, CLEC4E, IFIT1, NSL1, QSOX1, NECTIN2, EEF1A1, SQSTM1, MESD, SQOR, SKA2, CAPZA2, ARHGAP4, SPAG9, EREG, KCNE1, RDH11, GABARAP, VCAM1, CXCL11, RPS4X, KLHDC7B, TMEM9, DDHD1, CCAR1, ALG13, SAR1B, CYRIB, NRP2, SELENOS, CSF2RA, MT1E, VEGFB, MRFAP1, PLBD1, MTA2, OSM, AP2A2, ATP5F1E, DHX15, MMP14, RPL29, CSTB, CLNS1A, PCBD1, PAXX, GNG10, SF1, AIFM2, SKI, CREG1, MX1, RNF7, RHOA, COL6A2, CCNL1, TIMMDC1, LAIR1, HOMER3, DHRS7, MS4A7, MT1X, AREG, ETFA, G0S2, PSMD8, GPNMB, SNRPE, RPL26, PPIB, TOB2, CHID1, GIMAP6, PDCL3, RPS15A, CHD1, IFIT2, SMIM3, ARHGAP15, FARP1, IRF2, G6PC3, CCDC85B, HLA-DMB, CCNI, TRAPPC4, PTEN, ZFP36, CXCL12, ANP32B, IL1B, HSF1, CTSC, ARPC5L, NR4A3, MAF, IL10, EVI2A, VAMP8, PCK2, HLA-DQA2, GTF2H5, CCDC50, ARF6, H2AX, SNRNP25, CES1, WAPL, COPS9, HNMT, GUSB, ACADVL, ZFP36L2, CTSL, SPARC, RSL1D1, TRAPPC5, CREM, SCML1, SH3BGRL, EXOSC1, MKNK1, RHOB, DERA, CSF1R, CEBPD, MTPN, WBP2, RPP30, PLAUR, TRIM22, ACOT2, UBE2V2, EVI2B, ENC1, WARS1, ABCC5, HVCN1, LSM7, KDM6B, PSMG2, COX14, ACTR2, RAB1A, GABARAPL2, BCAP31, ASPH, SELENOP, CCNH, UQCR11, PSMA3, MED30, SIGIRR, TBCA, RENBP, ADAP2, CBL, ITGB1BP1, RB1, DNAJC9, SCAF11, NLN, RAB21, MRPL51, TMIGD3, SERP1, ARID5B, ARHGAP45, VSIG4, PIK3C2A, PPIP5K2, GSTK1, RNASET2, MR1, ATP6V0B, RCAN1, SNRPN, P2RY11, STAT1, MACROH2A1, CLEC11A, EIF2B5, C2, MFSD12, C1QC, JPT1, MAP2K7, MLLT6, ASCC2, RPS17, DDIT4, PRDX1, KAT6B, KCNJ10, PPP1R15A, PSMA1, GBP2, EHBP1L1, TYROBP, CAMK2D, S100B, GDI2, PMVK, TAX1BP1, SUMO2, COX16, SYK, ATP6V1F, LHFPL2, ATP1A1, ENG, DDX56, DARS1, FOSL2, FOSB, ARMC10, RIT1, TCEAL1, BRD3, ERN1, SNRPD3, SRRM1, PLXNC1, PCDH12, RCC2, IL32, RNF34, LY96, TCN2, RPL34, JUNB, FRMD4A, KIF2A, RAB31, GAS7, LAP3, HLA-B, ZNF226, FCGR2B, LYVE1, GLUL, AZI2, EIF2S2, AXL, FNIP1, CYBA, CTSD, ATG101, HLA-DRA, ZNF331, CD200R1, PDXK, FABP5, LRP1, GSTP1, RPS3A, RPL12, A2M, POLR3GL, PNRC2, OPTN, MCOLN2, FHL3, CD55, CCT4, DUT, MT1G, RPS11, SHKBP1, TSPAN14, NDUFA6, ARHGAP9, EIF3K, MKKS, MZT1, PRXL2C, CDS2, OLR1, STAB1, EIF2B2, PPIH, GON4L, RUNX1, THRAP3, RGS18, AMPD2, ADAM8, PIKFYVE, CD24, ARHGAP21, U2SURP, GLA, ANKRD22, OAS1, SLC31A2, TMEM205, PHF11, GSAP, CCL20, POLR1F, ATP5MC2, SLC66A3, UHMK1, MMP9, IFI27L2, STX5, IKBKB, SLC16A10, PMAIP1, PIK3R1, SPCS2, PRKCB, POLE3, HDGF, COX6B1, ARMC8, AHNAK, STX4, PLD4, SLC9A9, DGCR6L, CCT6A, MAP2K3, TNIK, MVP, UCP2, CPVL, BRD2, PRADC1, CD52, CYSTM1, CCR1, PPP1CC, PRKACA, PSMB4, EEF2, SMCHD1, CH25H, BMP2K, XXYLT1, HSPB1, TGM2, ADAM10, PPIF, BRCC3, SASH1, FCGRT, VRK2, PRRC2A, ITPR2, ATF5, SLC2A8, EIF4G2, SNU13, PBX3, VAT1, YPEL3, EGR2, NPL, NBEAL1, SGK1, CNOT8, SLC1A3, NR4A1, TMED5, CD84, RPL32, IL2RA, GAMT, TNIP2, AFF1, LMAN2, VEGFA, VDAC1, ABCC3, LARP7, COX5A, SNRPA, PRPF38A, ALDH1A1, IRS2, SNX5, RPS3, TMEM208, DPEP2, ALAS1, UBA1, ADAM17, CSRP1, DSE, TALDO1, AKR1A1, ZFYVE26, CD46, RPLP1, CLDND1, RBP1, HCAR2, MRPL52, CHCHD2, A1BG, OSGEP, OTOA, NUFIP2, FAM107B, FPR3, TPM1, SSBP1, C9orf72, LILRB5, CLEC12A, CMTM6, TBC1D14, ETS2, SRPRA, NFE2L2, NUCB1, DOCK10, AP1M1, ACOT7, HTRA4, MAGED2, LRRC25, DRAP1, TMEM50B, RPS26, LSM14A, RPL30, HERPUD1, SLC39A6, ATP5F1D, WDFY3, TPM4, SDHA, DDX17, MRC1, SCCPDH, DAZAP2, FRMD4B, SNX24, GIMAP8, MYDGF, SIGLEC8, PLAC8, NUDT16, FOXO3, HES1, RPL41, KLHL18, SEPHS2, MPP1, MGP, PSAP, CNPY3, GADD45G, LAPTM4A, GNA15, COMMD9, MZT2A, UCHL3, INSIG1, RAD23A, CORO1C, TRPV2, TFG, RPL21, CD48, CD99, B4GALT1, SGMS1, SEPTIN6, CD163L1, PDGFC, MKNK2, H2AZ2, HERC5, TMEM126B, PURB, TMED3, CYB561A3, RAB13, WDR74, TRABD, LPAR6, COPB2, PPA2, PKIB, EXOSC9, NRG1, MEA1, MAPKAPK3, TMEM123, ITSN1, CD74, STING1, INPP5D, KLF2, CD81, TMED7, LYZ, FAU, NCSTN, SRP9, OXA1L, CEMIP2, ATP5PD, MIF4GD, ATP6V1D, HLA-A, UBE2A, SMARCA5, HCLS1, CLEC2B, RABAC1, STX8, KLHL5, ATP2B1, NEDD9, PGAM1, SLC8A1, RNASE1, MEF2C, ATG5, RPL24, LRPAP1, ANTKMT, ATG7, CHURC1, CIRBP, ETV7, TLE4, POLR2I, PLIN2, CHSY1, YBX3, VIM, GRB2, OSBPL8, PER1, RPL13, LILRB1, TCEAL4, EPHX1, RC3H1, ITM2B, MYL9, RPS18, TMED10, PLA2G4C, DNAJB6, COPE, YLPM1, GBP5, PAPSS1, PRXL2B, PLEKHA3, PIGS, MRTO4, TGFB1, AUP1, H2AZ1, CRYL1, SLC44A1, ACTR3, FEZ2, KPNA2, ZFAND5, HMGN3, HEBP1, ARIH2, GASK1B, KCNQ1, GRHPR, BNIP3, PDLIM7, BRK1, LCP2, RMDN3, MYL12A, GYPC, ANAPC11, LSM6, ZNF618, PAFAH1B3, IFIT3, ATP5IF1, PKM, SSH2, RALGAPB, PRMT9, RPL7, NLRP3, SLC29A3, PTGDS, SHISA5, NDUFS7, CAPZA1, LMO2, EMP3, GLIPR1, DNAJC15, ATP5MK, NEDD8, TTYH3, PRCP, IFI30, WDR1, ARL14EP, TMEM176A, FIBP, CD83, SMPDL3A, ARL4C, NDUFB11, MTHFS, MICU2, RESF1, IRF1, PFN1, S100A16, SAMD4A, LACTB, SEMA4A, DUSP6, JOSD2, CREB5, VPS37A, NFATC2, TNF, EIF5A, SEMA6B, BLNK, NR1H3, OLFML3, NUMB, LSM5, ATP6V1B2, HINT2, CCL3, SLBP, CCPG1, CPEB4, ALDH2, TMEM220, HAGHL, ARHGAP18, TNFSF10, HSD3B7, ZEB2, BAZ1A, MAPK6, ATP6V0E1, TIMM17A, ZNF385A, PHLDA2, TNFAIP8, IRF8, GPX1, ARL6IP1, COMMD8, NCEH1, NBPF14, COMMD4, TMEM167A, PTPN2, MITF, RHOG, BTF3, BEX4, CEBPB, CHST12, RPL27, RXRA, PIGP, H3-3B, FLOT2, ARSA, SLC67A1, OAS3, PLTP, NBN, RNF213, PTBP3, HACD2, RPS8, TUT4, STAT6, PBDC1, DNAJA1, TGFBI, ATG4B, CD9, EIF4G1, TMED9, ATIC, PLAAT3, GTF3C6, HSP90AA1, TPT1, KLHDC8B, CNOT9, SKIL, TSPAN3, PTGS2, BAG3, KLF10, CHMP2B, RHOQ, VMP1, HADHB, THBD, PHF20, LILRA5, METRNL, RSRC2, HNRNPF, IFNGR1, RPLP0, DAZAP1, ANXA1, TEX264, EMC3, CMKLR1, SAT2, TNRC6B, CLTA, GADD45GIP1, PHACTR1, STX7, RIN3, SIGLEC10, PAK1, ATF4, CD38, ARL6IP5, NFKBIA, RNF11, TSTD1, SORL1, RRBP1, PPP2R5C, PSMB5, RPS6, MARCO, GLIPR2, TNFSF13B, VOPP1, RPL37A, AP1B1, RNF13, APOC1, CELF2, RPLP2, BHLHE41, VPS13C, TARDBP, ECH1, PAK2, TNFRSF21, MAP3K8, CD151, CMAS, HAUS4, YTHDF3, HEXA, PSMB3, INF2, CTSH, PTAFR, ARRB2, SGTB, EIF1, DPH3, CCDC170, GPBP1, RPS27L, TMEM144, HIGD2A, RHOBTB3, DBNDD2, LOC102723407, ERGIC1, LAMP2, HSD17B4, ARRDC3, SLC3A2, CEBPA, LPGAT1, AKAP9, ANXA4, LST1, KAT5, GGA1, CD59, DPYSL2, CXCL16, TRAPPC1, ACOX1, PFKFB3, EIF2S1, CLEC10A, SERPINB9, LIPA, SPINT1, STAT3, CD300E, GUK1, STX6, PID1, CTSZ, IFI6, NPM1, SLC10A3, HCFC1R1, PLSCR1, ISG15, HLA-DQB1, USP36, FNIP2, DEGS1, TUBA1B, RPS15, GAA, SNRPF, SLAMF8, CPD, WASHC4, ROCK1, ANAPC13, C1S, MCUR1, GPX3, MAP2K1, ZC3HAV1, DOK2, TMEM170A, FCGBP, TSN, RSRP1, CFP, CNN2, AIM2, XRCC5, CPNE1, MEAF6, PARP12, GK, IL4I1, ATP1B1, SLC31A1, PLAAT4, PNISR, SMS, CCDC12, DTYMK, TMEM51, ACP2, DUSP2, CHD9, ATP6V1H, NDUFB3, MDM4, REEP3, SUMO3, GPBAR1, TMEM176B, UROD, PREX1, OSTF1, TKT, RBM6, KRCC1, COX4I1, YWHAH, SSR4, S100A10, LAMTOR1, DNAJC10, FABP3, SNX10, LRRFIP2, AIF1, S100A8, TXNDC17, CALHM2, NSMAF, USP9X, NSMCE1, C1QBP, TCEAL3, NAGK, SH3BGRL3, ADH5, ARHGAP25, PCM1, OSCAR, RPS24, IFIH1, LMAN1, PPIA, MSL3, ATF6B, SCAMP2, SFPQ, VAPA, ITGB7, ZNF141, SCD, SCPEP1, RASGRP4, PRDX2, ZFAND2A, ANXA11, MRPL22, ITGA4, C5AR1, JTB, LTC4S, RIC1, NDUFB2, DHX58, MCOLN1, PDK4, GNAI3, TFEC, CAPRIN1, RAC1, BIN1, SH2B3, PSME2, EXOSC8, UTP11, HELZ, NDUFA5, SIGLEC1, GM2A, CDC42SE2, UBE2J1, FCGR1A, EIF6, ANKRD12, CARD19, ACAA1, COPA, SERPING1, RSAD2, UBE2D1, TOMM7, CBX1, ADAM28, PPA1, EVL, SLC25A37, BAZ2A, TIMP1, MFSD1, COMMD6, GALNS, MDM2, LGALS3, KMO, ARHGAP26, TMEM37, PGK1, RAB3A, TMEM258, OSBPL1A, TMEM175, ZNFX1, SAP18, IFI44L, HSPA6, EMC8, ADAMTS2, WAS, IMPDH2, GLMP, PSMG4, NT5C, MMP19, BCLAF1, ETV5, SIL1, SDF4, MPHOSPH6, ADISSP, DNAJC13, OLA1, PDE6G, PARP1, TOMM5, CIRSR, TAF1D, JUND, HLA-DMA, GALM, GBGT1, COLGALT1, CAPG, RNFT1, CDK2AP2, MARCKS, ARF1, POLD4, GPR183, LIMA1, CLK1, RHOC, CLEC7A, EIF4B, IFITM2, RPS28, SUDS3, PTRH2, PSMB7, CORO1A, MFSD11, IFITM1, LTAP1, CPM, ATP5MG, CMTM7, MPHOSPH8, RPL10A, SLC25A5, APP, CHST11, MCUB, CD86, COX17, GCC2, EIF2S3, DEK, EDEM2, SNX3, SEPTIN7, ATP5MJ, RILPL2, TLE5, ADORA3, FNTA, XAF1, SMIM10L1, NRROS, SPTSSA, BZW1, CKS2, SLC29A1, ASAH1, SLC25A39, SLC25A6, ABCB7, SRD5A3, NDUFS8, HNRNPH1, TSC22D4, ATP5MC1, GCHFR, ADGRE5, ELOF1, SCO1, EMD, RAB3IL1, PIGF, SENP6, JUN, HEXB, ALDOA, PIN4, TPRKB, PSMB9, CRLF3, LSM4, CSDE1, CPNE3, STXBP2, CARD8, KYNU, HLA-C, COLEC12, TAF15, SERPINF1, LAT2, JAK2, NUPR1, REEP4, PCNP, RNASEH2B, TBC1D8, BTG2, NRDC, YY1AP1, MRPS18A, CHLSN, RPS27A, ATF6, PPIE, NRP1, GLG1, IER3, RPL37, SMC1A, TBC1D1, SRSF3, CD320, DPP7, PFKL, GRINA, ZFHX3, KDM2A, H1-2, DNTTIP2, RPL14, NDUFB1, TNFRSF12A, FDFT1, ILK, KRT7, FAM20A, NEMF, ARID5A, CFD, RMDN1, EIF3L, SLC39A8, KIF20B, TMEM138, ACBD5, NIPSNAP2, PLAU, LYPLAL1, CLN5, CST7, UBE2E2, ABHD12, UBA2, PRPF31, PFDN4, MYH9, PMP22, MT2A, LGMN, RPL22, SLCO2B1, ZHX1, EIF2AK4, EPS15, APOC2, DUSP3, GLRX3, MBD4, POLDIP2, SELENOK, MTDH, AK2, HECA, GID8, GHITM, COMMD10, NOP53, HNRNPL, DELE1, NOP10, FBP1, DDRGK1, SNW1, CD33, PSMB6, TMEM140, ADAMDEC1, ST6GAL1, NCF1, IQGAP2, SEPTIN9, RPL5, LSM8, SF3B5, RNF166, KCTD12, STIP1, RNF187, IL18BP, SLC7A7, DNASE2, MAT2A, TXNRD2, GLRX, CHCHD10, CD14, MRPL18, EIF3G, RPS13, CIB1, IER5, GABARAPL1, GTF2B, SRSF10, MGLL, RPL9, CSF3R, MRPL40, FYB1, EIF3F, FKBP5, NUP58, NUDT1, RPS25, RPS12, SOCS3, ERP44, HMGN4, IFNAR1, FGD4, RPL15, APOL2, P2RX7, ME1, MXD1, SAMHD1, RAC2, PKD2L1, ENO1, ELK3, NADK, SRGN, PPM1G, ANKRD37, APOE, S100A6, C3AR1, SMIM26, EMC7, EIF3D, TOR3A, DNAJB4, PCF11, NSA2, CTSA, DNMT1, TUBB, NINJ1, CD276, THOC3, EAPP, THOP1, ACSL1, DAB2, C1orf162, RAB9A, TPM3, HMGB1, SNRPD2, RAB1B, COMMD5, HSPA1B, PSTPIP2, MGAT4A, VAC14, WWP1, SMG1, MIDN, CCND3, GNG5, CKAP4, ME2, TMEM18, COQ10B, PLEKHO2, MPG, REX1BD, CCL4, TMEM126A, NDUFA12, GIGYF2, ARHGDIB, HLA-DRB1, CD44, EIF4EBP2, AIDA, NDUFAF8, NELFCD, ATRX, SESN3, MYD88, PIN1, PFDN5, UBE2D2, SIRPB1, SELPLG, PLA2G2D, GCA, ELP5, JMJD1C, NKG7, PDIA4, SOD2, FES, EMC6, NR4A2, ATP13A3, CLTB, GNPTG, CMIP, TIPE2, OLFML2B, SP140L, SCARB1, BID, PEBP1, EPSTI1, FDX1, COXFA4, LAG3, ATP1B3, HLA-E, UPF3B, HPS3, GBP4, DNAJC25-GNG10, TMEM106C, GMPR, MAX, TMED2, RPS14, RPL3, MYO7A, VDAC3, COPS3, CDK5RAP3, HNRNPA0, CTSK, ARPC1A, MCRIP2, ATP6V0D1, CYBC1, PTGES3, MDH1, UBC, CCT2, TNPO3, PRXL2A, NCOA3, EPS8, EPN1, H2AC25, HK1, F13A1, EPB41L3, BLVRB, RGL1, TXNL4A, HOOK3, FOS, EBPL, RPS21, ITGB5, EMB, GNB2, APH1A, VMO1, P2RY6, CADM1, TSPAN4, SNRPA1, YIPF3, SUPT6H, G3BP1, TMBIM6, CYFIP1, NDUFV2, CCT3, FARP2, ATP5MC3, SH3TC1, KCNJ5, EIF2AK2, COMT, CDKN1A, LSM2, BCL2A1, PDHA1, MRPL37, PPIC, RNF130, RPL35, RPS27, SNX17, SLC7A8, PLOD1, IFT25, DEF6, CD163, TPMT, CBX3, CCDC59, USP1, PPM1M, ETF1, SLC38A6, GIT2, MRAS, LAMTOR2, NAA20, IL13RA1, AKR7A2, DCAF13, NDUFS6, SRSF2, MSN, CCL13, LMNA, UCHL5, NUP214, SRSF1, DDX24, TRA2B, KDELR2, C22orf39, PSMB2, SLC25A44, MAFB, RARRES1, TPM2, FTH1, SIRPA, PPHLN1, MPC2, SKP1, STK4, GOLGA4, POMP, PTPN6, CXCL2, SMDT1, RBM8A, CTNND1, CAPN2, EIF1AX, PRDX4, ATP6AP1, TMBIM1, CXCL9, FKBP4, DNAAF2, PKN2, RBM42, NEU1, CISD1, RPL28, ITSN2, CBFB, PILRA, SDS, FCN1, THBS1, RTF1, GAS6, RGCC, GNAI2, RANBP2, ZNHIT1, SRSF5, TMEM106A, CD37, CAMK1, IFITM3, CBLB, ZC3H11A, GSTO1, RALA, RPL18, MRC2, SERF2, TYW3, RTCB, VCAN, SRSF7, TMCO1, CDK11B, HNRNPM, HLA-F, RPL10, TLR1, HIF1A, SLC2A3, IL18, SAR1A, RABGGTA, NSRP1, TNFAIP2, RPN1, VPS16, LAMTOR4, RAB5C, SNAI1, GCLM, TAPBPL, PI4K2A, PRMT1, ADCK2, PSMC1, THEMIS2, CD82, N4BP2L2, NOP58, UBXN1, DUS3L, ZMAT2, PDE4B, RPL19, RPS16, G6PD, CLEC4A, ITPA, STEAP3, FLOT1, FLYWCH2, ZFC3H1, SLC40A1, CCS, IL10RA, MAPRE1, C1QB, EIF5B, RNPS1, ERO1A, SHFL, PDLIM5, TXNIP, FXYD6, KMT2E, ACO1, PRDM1, ANOS1, TRIM14, MREG, HK2, EIF3E, ZMYM5, TMEM192, CLIP1, RPL6, COX6A1, ACOT13, BEX3, ZMAT5, CCND1, CD302, CTSB, DCTN3, ADAM9, TRIB1, BCL2L1, METTL9, NFKB2, CACNA2D4, TIPARP, TFPT, FCHSD2, APOL3, MSRB2, IGFBP7, DDX3X, GMPS, PRDX6, ZDHHC6, OSER1, TMEM86A, SSR2, MTCH1, NUP62, AP2S1, UNC93B1, UTP6, RPL39, TNS1, PHPT1, DNAJC8, NHP2, TSPYL1, RNH1, GOLPH3, SLC12A5, MIEN1, HMOX1, PYM1, SARAF, ARPC3, DIPK2A, GNS, RACK1, MGST3, PHACTR4, LTBR, NUTF2, CTNNB1, NT5C3A, ORMDL1, MS4A4A, ZC3H15, RAB42, SOCS1, FN1, SNRNP40, CLCN7, LYSMD2, FUCA2, SERINC2, APOL6, SET, MT1F, CPED1, NCOA7, BTN2A2, EEF1B2, PJA2, PDCD1LG2, SMIM20, SH3GL1, WSB1, LYSET, FKBP15, CYP27A1, PGLS, SDHD, DAPK1, WBP11, SCARB2, AURKAIP1, CD209, UBA52, CCDC124, MX2, CYB561D2, PLBD2, UQCRB, RASSF4, LAMP1, MAP3K1, ATP5ME, NCF4, MAP3K3, HMGN2, FCGR3B, HSPA8, ANKH, CCL2, CTSS, YWHAB, C19orf53, C6orf62, TGFBR2, LILRB2, APPBP2, TRAFD1, GRN, HNRNPDL, GPCPD1, ST3GAL1, HSPD1, DRAM1, RGS2, SLC4A7, VAMP2, IREB2, HSPH1, DBI, ARHGAP10, UBAC2, FCGR3A, EGR1, ABI1, TUBB6, RGS10, GPRIN3, TUBB4B, SPP1, SCAF4, MRPS21, IL7R, PTGES2, NDUFAB1, TOM1, ARHGAP30, TAGAP, WDR77, HLA-DRB5, MYL6, NICOL1, SEC14L1, SIRT2, LTA4H, SRA1, OASL, CD72, PANK2, RBM17, PYGL, RPN2, GNG2, FMNL2, DNAJB14, CSNK1A1, PRDX3, CNOT7, FOLR2, CCL8, EMC2, PTTG1, TRA2A, RPL27A, TMEM70, COA4, SNRPB, REPIN1, SMIM14, LRRC61, ISG20, PSMD7, UFM1, RPL18A, SIRT7, PMPCB, CHIT1, OS9, IVD, KRT10, SWAP70, TMEM230, PTPN12, RGS19, ATP5PF, C1QA, SLC11A1, TBC1D2, DDAH2, CCL7, ACP5, REEP5, SPRED1, ERP29, ELP6, DST, EPHB2, NDUFB7, PNPLA8, HAMP, CPSF6, DRAM2, CFDP1, CCL18, DHRS3, RPL11, FKBP1A, EIF4H, EFR3A, LXN, ARPC2, PSENEN, RBM39, GBP1

Column: Table4.xlsx-Sheet1-Unnamed_0
Genes (14): TMEM165, CYFIP1, COX17, GNPAT, MAT2B, SNX19, CEBPB, SGCE, GADD45A, CCDC167, TMEM14A, TANK, ACAA2, NANS
